Paper: PMC10197240
Gene lists read by software from the paper's tables and supplementary files (Rummagene). Names were converted to human gene symbols, whatever the organism studied; row order is not kept.

Column: 12958_2023_Article_1092.nxml--Genes
Caption: the expression of folliculogenesis-related genes, follicles from all groups were collected on culture day **1**  The characteristic of primer sequences used in real-time quantitative reverse transcription polymerase chain reaction assaysFSH-RCYP19a1AMHPCNABMP15GAPDHCYP11a1CYP17a1STARHSD3B1
Genes (6): AMH BMP15 GAPDH HSD3B1 PCNA STAR
